Paper: PMC7603366
Gene lists read by software from the paper's tables and supplementary files (Rummagene). Names were converted to human gene symbols, whatever the organism studied; row order is not kept.

Column: genes-11-01224.nxml--DNA_Damage_and_Response_Genes
Genes (7): BRCA1, CHEK1, OGG1, PARP1, RAD51, TOPBP1, XRCC6
